Source: Rummagene, which extracts columns of genes from supplementary tables. Genes are given as human symbols even where the study used another organism, and not in the table's order.

Genes (39): NEK10, DUSP8, JAG1, EGR3, KCNN2, ELL2, NR4A2, BCL6B, ZSWIM4, RAPH1, RND3, STC1, RND1, DUSP16, KDM6B, MMP10, PLA2G4C, ADAMTS4, JUNB, SELE, CD200, EGR1, SEMA7A, VCAM1, PTGS2, ADAMTS9, NR4A3, ZFP36, TNFSF15, NDST1, ADAMTS1, F3, ICAM1, CREB5, IL11, SNAI1, NUAK2, ST6GAL1, NEDD9
Column: v319.xml-Table_1-Gene

Paper: PMC11043006
